Gene lists read by software from the paper's tables and supplementary files (Rummagene). Names were converted to human gene symbols, whatever the organism studied; row order is not kept.

Genes (5): NFKB1 TNF LPL TLR4 IL6
Column: DataSheet11.csv--IL-1b

Paper: PMC12702713
